Paper: PMC13780139
Gene lists read by software from the paper's tables and supplementary files (Rummagene). Names were converted to human gene symbols, whatever the organism studied; row order is not kept.

Column: 12935_2026_4442_MOESM2_ESM.docx-2-Supplementary_Table_S3_Identification_of_AKR1B10-associated_peptides_in_BT20_cells_through_Co-immunoprecipitation_mass_spectrometry_analysis_1
Genes (189): ACACA, ACLY, AFF4, AHNAK, AKAP11, ALKBH5, ANKRD17, ANKS1A, ARK2N, ARL6IP4, ATRX, BAG3, BAIAP2, BCL9L, BCLAF1, BIVM-ERCC5, C1orf35, C2CD5, CAST, CCDC6, CCDC86, CCNYL1, CDC42EP4, CDK12, CEP170B, CGN, CHD4, CHMP3, CLIP1, CLK1, CLTC, CNOT12, CTNNA1, CTPS1, CTTN, DDX21, DDX46, DDX54, DDX55, DEK, DLG5, DYNC1LI1, EEF1B2, EEF1D, EIF2S2, EIF3G, EIF3J, EIF4EBP1, EIF4EBP2, EIF4ENIF1, EIF5, ELF1, EMD, EPS8L1, ESYT2, FAM120A, FTSJ3, G3BP1, GAK, GAPVD1, GEMIN5, GRAMD4, GRK6, GTPBP1, H1-5, HACD3, HDAC1, HID1, HNRNPC, HNRNPM, HNRNPU, HTT, ICE1, IGF2R, ILKAP, INCENP, JPT1, KDM1A, KLHDC4, KNOP1, KRT18, LEO1, LMNA, LRBA, LSM14A, LSR, MAP2K2, MAP7, MCM3, MCM4, MELK, MFAP1, MKI67, MON1B, NBAS, NDRG2, NECTIN1, NFATC2, NFIC, NIBAN2, NIPBL, NOP56, NOS1AP, NPIPB11, NPM1, NT5C, NUCKS1, PABPN1, PAK4, PATL1, PAXBP1, PCBP1, PGK1, PGRMC1, PHACTR4, PHLDB1, PKP2, PLEC, PPFIA1, PPHLN1, PPP1R11, PPP1R2, PRPF40A, PRRC2C, PSRC1, RAB11FIP1, RALBP1, RBM15B, RBM26, RCOR1, RELCH, REPS1, RPS6, RTKN, RTN4, SAAL1, SAC3D1, SCAF11, SCRIB, SEC61B, SF3B1, SF3B2, SFSWAP, SHROOM2, SIPA1L3, SIRT1, SLC4A1AP, SMARCC2, SMC4, SMIM1, SNRNP70, SON, SOS1, SPIRE1, SQSTM1, SRSF10, SRSF2, SRSF4, SRSF7, SSH3, SSRP1, STK10, SULT2B1, SUPT6H, SURF2, SYNRG, TEX2, THRAP3, TJP3, TLE3, TMEM184B, TNK1, TOMM70, TOP2A, TPI1, TRA2A, TRAPPC14, TRIP10, U2AF2, U2SURP, UBE2O, UBR4, UNG, UTP3, VAPB, VPS4A, WASHC2C, ZC3HC1, ZNF217

Column: 12935_2026_4442_MOESM2_ESM.docx-3-Supplementary_Table_S4_Identification_of_phosphorylated_proteins_through_AKR1B10_Co-immunoprecipitation_mass_spectrometry_analysis_1
Genes (18): C2CD5, CDK12, CLK1, HTT, IGF2R, LEO1, MAP2K2, MELK, NT5C, PGK1, PPP1R2, PRPF40A, SIRT1, SQSTM1, STK10, SULT2B1, THRAP3, TNK1
